Gene lists read by software from the paper's tables and supplementary files (Rummagene). Names were converted to human gene symbols, whatever the organism studied; row order is not kept.

Genes (6): CLEC3B, GAPDH, MAP1LC3B, NFATC1, PINK1, RUNX2
Column: 10565_2026_10223_MOESM1_ESM.docx-2-Target

Paper: PMC13574853
